Gene lists read by software from the paper's tables and supplementary files (Rummagene). Names were converted to human gene symbols, whatever the organism studied; row order is not kept.

Genes (1729): LDHAL6A, EIF1, MRPL35, ZNF853, BEX3, GRB2, FAM149A, PCNP, COPS6, ACOT7, MAN2A2, MLLT11, CADM2, PAK3, COX7A2L, SMARCC2, CAMK2G, TBC1D14, LGALS3BP, FNDC3A, SLC6A15, GOT2, KCNMB4, EEF2, C1orf216, MYL12B, DIABLO, IBA57, DMRTC1B, YWHAH, AFTPH, ARL6IP4, ARRB1, GRAMD1B, PURB, HPCAL1, LMO4, TBC1D5, EXOC3, CUTA, MYL6B, C4B_2, ERCC1, UBQLN2, BRAP, MYCBP2, SCRN1, AKR1B1, POLR2A, PJA1, ARFGEF3, NMNAT3, MYO10, HEXIM1, FAM171B, PRPF6, RBM26, PYGB, FBL, USP11, AMFR, DLGAP3, RAD21, ASTN2, REPS2, OPRK1, NSUN5, ADD1, VTI1B, EIF4EBP2, PGK1, HINFP, PHLPP2, GRIA2, PHF2, LRIG1, FAM53B, FBXW7, GSPT1, PIK3R1, KLHL29, CLTC, MAPK8IP2, ARRB2, DLGAP4, PRP4K, ZNF639, NCAM2, SPRED1, TESK1, CAPN9, SLC25A18, CCNE2, TUBA1B, DR1, CRKL, C6orf118, GPM6A, NFE2L1, TRIM41, RPS2, ZNF451, NLGN4X, CDIPT, GRIA1, TBC1D20, TPM3, MBIP, SHISA4, ARHGAP21, GUCY1A2, XPOT, PPP2R2C, TM2D1, TSR2, PHF24, AMD1, MAPK10, COL14A1, HSPA9, HACD3, ABHD12, PRUNE1, ZYG11B, ATF4, RGS7BP, HDAC5, PSMB4, USP9X, ARHGAP44, SEC24C, SIRPA, PTPRA, CALM1, EIF4E3, RPS27L, GP1BB, ADCY1, STX7, PDXK, STK10, TRIM36, CHP1, ARF1, SGMS2, MEPCE, RPTOR, RNF146, CALM2, COXFA4, PTEN, SEMA4B, SSR3, MAPK9, FAM219A, ATG2B, MAST1, PDZD4, MTRFR, SV2B, DCXR, DGCR2, WDFY3, HPCAL4, SLC37A3, PCDH10, BSCL2, RPL15, MRPS22, BCL2L1, PITPNB, RNF150, ABR, WRNIP1, PIAS3, USP22, EFR3B, CX3CL1, GPRIN1, SYT13, MAGED1, CNBP, ZNF275, SNRPN, STK25, SPTBN1, MYG1, USP27X, CNPY3, HIF3A, LRRC59, DKK3, SRPK2, WDTC1, STRADB, CLSTN1, TLN1, GPKOW, GNPTAB, PPM1K, GPS2, RNF41, MED13L, HMX1, CHD4, EWSR1, APBA1, ZBTB38, MKLN1, ATP6V1H, SEZ6L, RAP2A, CHST12, GHITM, ZBTB8B, ATP8B1, STXBP5, ZNF638, MGAT3, ARFIP2, SYVN1, FAM20B, ADCY5, DNAJC15, TATDN2, GABRA2, ATMIN, BNIP3L, YWHAG, YPEL3, PLEC, SHOC2, PNCK, ATP5MJ, TBC1D24, LONP2, ATP1A2, GUK1, ANKRD11, HSBP1, CIB1, SLC2A13, DLG2, PGM2L1, DHX15, PFDN5, RNF103, RGMA, H2AZ2, GNPTG, ACBD5, GPX4, CSDE1, ZFAND5, PPP2CB, COX6C, STOML1, ATP6AP1, KAT8, DEF8, RBM34, RTP5, ZNF493, USP15, CEP170B, BSG, GDI1, ELOF1, CALM3, ACSL6, EDC4, CDIN1, YPEL5, PURG, TMCC2, RPL4, GNAS, EHMT2, CTIF, ATP6V1A, LONRF2, FAM91A1, TPRG1L, NPLOC4, TRIM2, PSMA3, PEG3, EIF4G2, PRDX4, ARL3, OPCML, CMAS, CCT2, C1orf21, UQCRQ, TMEM45A, ATP9A, B4GALT5, UBA1, NUP85, C3orf18, PANK2, MGST3, SORT1, MECP2, PRKACB, ST8SIA1, RPN2, ERBB4, MAP6, MAP3K7, SLC30A9, APC, VPS29, AKAP6, SCFD1, TMEM130, ETNK1, NME1, PKM, SLC7A14, MAP1S, APPL1, SDC4, EXOC6B, BABAM1, INSYN1, SNU13, STRAP, TMEM183A, UBE2Q1, GRID1, MPP2, SMIM10L2A, BPTF, PLEKHO1, GNAI2, DYNC1H1, ABHD14A, ASB3, DHX9, TUBA4A, KIAA1549, ADAR, HDLBP, ATP13A2, KCNN2, CYRIA, CLASP1, COMT, FLOT1, GRM5, GOLM2, MIA3, MAP1A, KBTBD2, IRF1, PALM, AP3B2, GPS1, GSK3A, GRK6, TUFM, LSM14B, ARMC6, HECTD1, MTCL2, TEX2, SHISA5, EIF3A, PPP2R5C, GRM1, UPRT, RAB7A, ZNF746, COX7B, POGK, NGRN, C2orf69, RAB31, UBAP2L, SLC1A2, NEURL1, CREBL2, MAPK3, USP31, CARMIL2, AKAP11, NALCN, PLTP, RAB23, DUSP8, LTAP1, RAB11FIP5, ASPH, SLC9A6, BAG4, PPP2R2B, MAPRE2, EPS15L1, GOLGB1, ARHGEF4, CBFA2T2, USP19, PPIA, EIF3K, CHST11, PCGF5, OGFRL1, BCAN, BPNT2, TUB, CCDC192, KICS2, DLD, PDE4DIP, SYNGR1, KIAA2013, EIF4A1, LRP1, TRIM69, BLTP1, PI4KA, GAA, AUP1, CA8, TGOLN2, SULT1B1, SPIN1, UBR3, COPE, TCF4, DOK6, VSTM2B, HAVCR2, KCNH7, PRKCSH, HEATR6, GTF3A, TKT, SLIT1, NCOR2, DPP8, MEMO1, EIF2AK4, CNRIP1, LARP4, PRXL2B, FNIP1, SSU72, ARL8A, FAM162A, AGFG1, ACSBG1, PTPN11, MPHOSPH9, EGLN1, POLR2C, BORCS8-MEF2B, ARPC1A, PACSIN1, CCDC85C, FEM1B, PLPPR2, ABCA3, KIF3B, PRKAR1B, ARNT2, UBE4A, FNIP2, BCL6, TXNDC11, KPNA4, CHL1, ASTN1, ITPK1, UBE2Z, PEA15, MTCH1, TTLL12, TMEM126B, MPPED1, CADM1, DLG4, PCYOX1, RHOA, ZBTB41, BTF3, KMT2D, RNF38, TMED8, DIPK1B, PSD, IP6K1, CLTA, NUMA1, AP2A1, SYT11, SMS, WSB2, TMSB10, KLHDC10, UBQLN1, NAT14, ZFYVE9, ENDOG, DIRAS2, SHC3, EEF1A2, PGAM1, DSEL, GET3, EPB41L4B, ARHGEF12, NXF1, EGLN2, ALDH2, POLDIP2, BRI3BP, ENO2, SET, NRP1, ALAS1, NEFL, NAPB, ZNF25, NDUFS2, SNX3, PLXNB2, FBXO6, CEP295, NAP1L1, CPE, DACH2, RBFOX2, WIPI2, FXR2, ZPR1, THRA, DDX49, ASAH2, NPEPPS, IFI6, TNFRSF21, DACT3, GPR27, PARP6, TRAP1, RICTOR, ERGIC3, NMBR, PDZD8, PODXL2, OSBP, LNPEP, FAM131A, AGO1, FAM204A, LAGE3, SH3BGRL2, EHD3, SYNJ1, AKT1, KIF21B, AGAP3, ADAM10, DPYSL4, SMG5, ARHGAP1, BEX4, CSTF3, PSD3, NIPA1, COX6A1, SNN, CAMSAP2, KHDRBS3, EIF2AK2, DNAJA1, ARHGAP32, AP1B1, RACK1, SPAST, DPYD, DAGLA, EPDR1, FAIM2, VPS50, SOD1, SCN2A, NCOA4, PRDX2, SPECC1L, MAP1B, B4GAT1, EPCAM, PLPPR4, ARSB, TMBIM6, SELENOT, ALDOA, AREL1, TENM3, SLC27A4, CCDC97, PI4KB, KIFAP3, FTL, SMIM14, ZSWIM6, DNAJC5, CLCN3, PRDX3, PCDH9, RAN, TMED4, GBF1, GPRIN3, PRKCA, TMCC1, NCDN, CSPG5, HLF, CDIP1, FMNL1, DDA1, ABCB6, TRAPPC8, MRPS34, ZNF154, UPF1, GSK3B, DGCR6L, SLC3A2, SOCS7, COPS4, TMEM151B, H6PD, BST2, PTP4A2, CLIP1, C1orf198, PSMC4, FAM135A, BCL2L13, PVR, ZSWIM8, KIAA0319, PSMB7, GLRX5, PGBD5, ARHGEF7, TTC7B, ITGB8, EEF1G, DDX3X, MAGEE1, COPB2, RAB5C, ERAL1, ARHGAP5, PLEKHM2, ATP5F1B, ZBTB37, SMAD2, STK39, PNMA1, NAPG, ADGRB3, C6orf89, UFD1, RBM38, RUSC2, SCN3A, ZNF398, VXN, MRPL38, FASTKD4, COL8A1, PTPRZ1, EOLA1, BAG6, JAKMIP1, SIK2, COQ4, TCEAL1, NDUFAF4, BMPR2, EXTL3, LRRC58, YLPM1, ZER1, AKAP9, ITFG1, MAP3K2, LMO3, BIN1, MYO5A, NOPCHAP1, GPRASP1, BLTP2, CDK13, CPEB3, WDR36, ACTB, STK32C, ZXDC, RUNDC3A, GNB1, OCIAD1, PRNP, VCPIP1, MPDU1, POLD1, TNFRSF10B, LYRM2, GPRASP3, UBE2A, RNF10, TNPO2, LSM4, BBLN, CERS4, TFE3, ASIC1, AZI2, SLC25A46, SERINC1, USE1, FEM1A, AGAP1, SNRPD2, PDE12, BCL2L2, JPH3, KLC1, PCDH20, ANK3, DAB2IP, XPR1, GFOD2, BOP1, RAB14, DEAF1, HMGXB3, TUBGCP2, UBA52, NACC1, RPL14, NDFIP2, PRPF8, CYB5R1, NFIX, SLC3A1, FUT4, TRIP12, TMX1, CTSB, ADORA1, PRRT1, TMSB4X, IGF2R, ASXL2, ANGEL2, GNA11, TTBK1, SNX17, PPP1R3F, DNAJC6, HCFC1, HIPK1, GPATCH2L, MCFD2, EFNB2, PLXNA3, RNF187, GIT1, NDUFB7, PNPLA6, MON1A, TXLNA, FBXO44, CD63, SRCIN1, MRPS30, OTUD7A, ZDHHC14, ST6GAL1, TIMM13, CUL4B, POLE4, ADRM1, CIPC, LRP4, SKP1, DYNC1LI2, CREG2, ECPAS, ALKBH5, REEP5, CNOT1, PPP6R3, FYCO1, GABARAPL1, SYT17, MAN1A1, PCNX1, PURA, KAT7, LGALS8, MAST2, NBAS, HNRNPC, TMEM106A, CNDP2, HDGF, CIC, PKD1, GPR176, HSPA12A, TRIM8, PSD2, RTL6, NLE1, AMBRA1, HLA-B, ISCA1, SDF4, ITGB3BP, PSMC5, TLE5, ILRUN, MAP2, RPL7L1, RPS11, CERS6, GAPVD1, LRPPRC, SMCR8, RAPGEF2, RPS19BP1, C11orf68, SNX18, DNM2, EXOC7, PSMB6, CLCN6, FAM241A, MPRIP, SPARCL1, CEP104, SYNRG, BRINP1, IRAK1, GABRG2, PCDH17, ARHGEF6, ADRA1A, PRMT2, HNRNPK, UBE3A, INPP1, BICD2, ZNF320, GLUL, KALRN, G3BP2, NCAM1, EAF1, TRRAP, KDM1B, MRPS35, BLOC1S6, VAPA, SNTA1, CDKN2D, PCBP2, TMEM170B, MED25, UBE2L6, CERS1, SUB1, NSD2, TMEM119, CDC42BPB, XPO7, CACNA1E, CD2BP2, VPS13C, ATP10D, SLC1A3, CPEB2, RTN3, LRP1B, TNKS2, PPP1CA, MPV17L, RABGAP1L, CYB5R4, SARAF, DCAF12L2, BASP1, SUGP2, TNR, NISCH, SPTAN1, EIF4G1, IFITM10, NAA38, RNF7, MEGF9, DDX5, CIAO1, SLC41A3, CLPTM1L, OAZ1, U2AF2, SMAD4, PLXNA1, RAB3GAP1, CREG1, RAB22A, ANKLE2, CMTM4, CXorf38, OTUB1, SDHA, NDUFC2, ZC3HAV1, TGFBRAP1, RTN4, FBXL18, BRWD1, DYM, TPPP, PPFIA1, FARP1, PPIF, EIF4A2, EIF5, SF3B3, PPM1A, SUPT6H, ATP2A2, TMEM181, SCAP, TMOD2, ACTR3, GPM6B, FBXO22, BUB3, UBE2D3, TMEM248, RCC1, PPIB, SBF1, TAP2, NKTR, LARP1, PPAN-P2RY11, SLC5A3, ATRN, DTWD1, DSTYK, TMEM8B, SBNO1, ZHX1, LRRC4C, IGF1R, CHD5, RPL24, CHMP4B, MEIS3, KEAP1, KLHL21, GNRH2, IRF5, ZNF518B, HERC1, EPB41L1, PREPL, NELFCD, ANO3, CRAT, PRKX, TM9SF2, ZNRF3, GABBR1, CCDC6, CCNY, MAPRE1, STRN4, CTNND2, MTURN, DYNLL1, ADCY2, PINK1, IRS2, ACTR1A, NAP1L3, KIAA1671, ATP5F1A, OSBPL2, ZNF512B, ATXN1, FAM199X, KBTBD6, MAPK1, CCT3, UCHL1, GRINA, EXOSC6, ZMYM3, ANKRD40, TMEM167A, VEZF1, ZFAND3, MAPK8IP1, TNKS, CSNK1A1, XPO6, APBB1, MMP16, UBE2R2, GNB2, MT2A, GLG1, PPP2R1A, ADGRG1, MMP24, FGD2, SMG1, DST, RIMS1, MAP3K10, CCSAP, FAM169A, FUT9, WIZ, YWHAB, TSPYL5, CDK5R1, AP1AR, PKIA, MCF2L, SLC35F1, SLC23A2, ABHD14B, TUG1, GPR155, DMWD, WASF3, SZRD1, PDCD6, SFT2D2, RNF130, MMD, SYN2, GOLM1, SUMO2, ABHD10, MOB2, TRA2A, WDR82, NF1, CNNM3, SGCB, ABCC4, SPRYD3, SLC38A1, ADGRL3, NOP9, SORL1, KLHDC3, CSTF2T, RPS19, TAX1BP1, C2orf80, TMED10, AP3S1, MTMR3, SYNJ2, AP5M1, ACADVL, ZCCHC14, ARID1B, ZMAT3, LANCL1, BTBD1, DENND11, SENP5, ACTR2, SNX27, TAF8, CNIH3, RAD23A, RBFOX1, CSNK1D, TPT1, ATXN7L3, FTH1, GUCY2D, LHX2, EML2, B3GAT1, IDH3B, TERF2IP, MRPL42, KIAA1549L, KLHL22, HAPSTR1, RABGGTA, PPP1R15B, RAPGEF1, PNISR, TSPYL1, SCO1, TIMP2, PPTC7, BLCAP, FAU, MYH9, BTN3A3, NCOA1, NCOR1, KLHL11, RBM6, PTPRJ, DDN, CBX5, ORC4, ASPHD2, SLC35B4, CCDC61, DFFA, RC3H2, DYNC1I1, POLRMT, NDN, GPR12, RILPL2, CKB, SRPX2, RNF24, AK1, SPIN3, CCAR2, FKBP8, PIP5K1C, AAMP, PAK5, POMGNT2, MOB3A, DIP2B, NFIB, PDXDC1, PDE6D, PTCHD1, VAC14, TBKBP1, HNRNPLL, RAB39B, CNTN1, GSTM3, LYSMD2, DOCK3, DLAT, NPDC1, CSNK1E, EZR, GRK3, HUWE1, RBM23, HNRNPA3, ITM2C, PPP1R16B, PLD3, RIMS3, UQCC3, DDX24, PITHD1, SYNPO, ADAP1, SRRM4, NR2C2, TXNRD1, FYTTD1, MACF1, PGAP4, VCP, RPL28, PGD, GFM1, STAU1, POU3F3, NLGN3, PPM1L, PEBP1, CAMK2A, ANK2, CRMP1, CTNNBL1, RUFY3, TSPYL4, SYNE1, LRRC7, HINT3, TLK1, DDX42, SLC20A1, FASTK, VPS53, TAOK2, TMEM245, DOCK4, NAXD, DCAF1, TMEM185B, RALBP1, VAMP2, NYAP1, FLII, FBXW4, BSDC1, NRXN2, FRMPD4, NSMF, CRY2, NUP133, TTC19, ABHD2, PEG10, RAB6A, SLC11A2, ZFR, ARID1A, NBEA, SP3, ABL2, MFF, FBXO45, POLR2B, TANC2, DDX1, FXYD6, PGRMC1, SYNDIG1, BIRC6, HDHD5, GDAP1L1, CELF2, ATP6V0E2, DUSP3, RAPGEF5, WWOX, AIDA, POGZ, DDX47, NDFIP1, YARS1, TYK2, CNIH2, KLHL42, MARF1, TMEM43, STK32A, DERL1, WFS1, SOBP, CAPNS1, CGGBP1, KIF5C, PAPSS1, HYCC2, IP6K2, FMNL2, PPM1G, SRXN1, ABI2, TTC3, ZFTRAF1, CLDN15, ZDHHC24, ZNF106, CNOT7, GCAT, AGAP2, GNPNAT1, GFOD1, JADE2, USP12, CACNB2, BSN, CASD1, SNPH, CLIP4, PPP6R2, MAP4, BCL7B, SDHC, MTSS2, GAPDH, UNC119, SEMA6B, GNAQ, VEGFD, ZNF8, CNOT6, DNM1L, TRIM28, UQCRC2, KIAA1191, UNC13C, MTMR9, SMARCD3, MINK1, KIAA0930, LMTK2, GNB5, TCF20, SAT2, KPNA6, CTSD, TSPAN14, MRAS, SMO, RCC2, FBXL16, REEP2, CYFIP2, SAMD12, WBP1L, ATP6V0D1, RPS16, GNAZ, RBL2, VPS13D, RAB2A, CLU, NDUFA9, ATP6V0A1, ACVR2B, MVB12A, UBE2N, RLIM, INTS5, SELENOF, NPTXR, TRAPPC10, PDXP, ADD2, EIF4EBP1, PHC2, PEX5, NRP2, UHMK1, PJA2, APMAP, HSP90AB1, ZNF383, CS, BCR, RNF220, YIPF4, KBTBD11, ARL6IP1, STK24, KLHDC2, KATNB1, MORN4, UBL3, NUDT4, AQP4, ASB1, UNC80, FAM168A, SELENOW, SEC22C, DVL1, CNNM2, MAFG, SIN3B, PEX16, ANAPC5, SCD5, TFRC, KCNJ6, RABIF, PIK3R2, NUFIP2, JCAD, ATG9A, WASL, IDS, SUMO3, BRSK1, SNRNP200, UNC119B, COMMD5, NRCAM, SMIM13, LASP1, CADM3, DGKZ, THAP11, APP, NUDT11, MAP2K1, MAZ, AMIGO1, TOP2B, ITM2B, UBE2B, UBR2, PNMA2, MIIP, SETX, DAZAP2, EVI5L, KIF5A, DPYSL2, PIN1, TM2D3, RAPGEF4, IKBKE, FSCN1, B3GAT3, TMT1A, PPP6R1, SP1, NCKAP1, ATP5F1C, PI4K2A, SLC8A1, VDAC1, PPARA, DTX3L, QSOX2, GTF3C4, SLC25A39, NAV3, PCED1A, CXXC4, PAPOLA, CLTB, RNF145, TMEM259, FAM234B, ASH1L, MBNL1, PSMB10, SH3GLB1, RAE1, ATP6V1C1, ZBTB22, CDK20, RFK, ARHGEF25, TMEM271, NECTIN1, TXNDC15, TGFBR1, CHTF8, MLLT1, FAM120A, PFKP, TMEM192, CMPK1, SIGLEC11, LRRC56, ZNF264, USP46, SRRD, ARF4, OGFR, FBLL1, OGDH, NDUFA13, SPPL3, MDH2, CANX, P4HTM, HEPACAM, GPRASP2, ZNF358, ZKSCAN1, NUDC, APLP2, TSPAN7, ALCAM, IMMT, SF3B2, PHACTR1, VPS4A, UBB, CADPS, PSMD3, TADA2B, RPP14, COA7, TNS3, LTA4H, NRDC, TMEM205, CAB39, LY6E, NSF, NINJ1, KCNQ3, ZFP91, ZNF839, TNRC6B, PSMD8, WNK1, CHMP1B, TMEM47, GPI, PCNX2, RBM4, MAVS, DHX30, RIOX1, KIF1B, COX4I1, DENND1A, NUP98, DYRK1A, TAP1, PSMB5, SUDS3, COPG1, PSAP, SLC39A9, MLF2, MTR, HEATR5B, TBCC, GHDC, TXN2, BCL11B, NDRG1, SLC17A7, EPHA4, OGT, WDR5, GDA, NOMO2, EIF4H, ZMYND19, RLF, NUDT3, TSPAN3, EIF4G3, ABAT, FBXO41, NUS1, ARHGAP35, TAPT1, MRFAP1, MAPRE3, ZNF652, ARFIP1, ABHD16A, IGDCC3, PSMB2, UBE2L3, NANS, KNDC1, PLPPR5, CDK9, PPP4C, ZMIZ1, MED23, SPTBN2, AGRN, TSPAN13, OPA3, DIDO1, LANCL2, TCAF1, PITPNM3, MAPKAP1, ENO1, ORAI1, VPS26B, PUF60, PPP3CB, ILF3, CDS2, HABP4, PPP2R5E, PRKACA, CHN1, PFKM, PFN2, MARS2, SRGAP2, TPGS2, ZNF74, SCYL1, ATCAY, TMEM132B, TUBB, KIDINS220, WDR7, PGM1, ITPRIPL2, TNPO1, ZNF609, MEF2D, EIF3M, PRMT1, CBX6, SIGLEC8, ZNF148, HNRNPA0, RETREG2, HSPA8, FAM120AOS, LTB4R, LRRC8B, SAMD8, KIF21A, ATG4B, ITPKB, SPTLC1, CEMIP, COXFA4L2, PTDSS1, GADD45GIP1, CAPRIN1, TMED5, FAM168B, WDR13, HNRNPU, PEAK1, RNF11, KCNAB2, RAB1A, RAB6B, B2M, PCBP1, ATP5MC3, IGSF21, DDR1, NDUFS8, SLC25A36, PAFAH1B1, TMX2, APOE, RABL6, AP3D1, RO60, CYC1, CCDC80, SOAT1, NME2, BRD3, CLIP2, CFL1, ELMO2, GPD2, VPS18, KIF1A, ZBTB18, SAR1B, NTRK2, AGFG2, RASGEF1A, PGAP1, CEBPB, HECTD4, STARD7, CYP46A1, ENC1, STUB1, PPFIA3, ARMCX1, FMN2, CDH10, RAF1, AXL, PLEKHM3, RPL3, TMEM11, TMEM184B, BOD1, TNK2, RPS6KA2, MLST8, UQCRC1, IGIP, NRBP1, RPRD1A, MAP2K4, SH3RF3, RPL8, PIP4K2B, INPP4A, HSDL1, ENPEP, TRIM11, MTPN, AP2M1, UBTF, IQSEC1, PSMA7, PRELID1, HECA, MTHFD1L, SRP14, CDK5, SACS, SLC25A4, CPSF4, LSAMP, ARHGEF11, HERC4, TAF6, NDRG4, EMC10, B4GALT2, OMG, CRK, HIPK2, RER1, SLITRK4, PSMD4, HIVEP1
Column: 12974_2020_1781_MOESM1_ESM.xlsx-Table_S1_DGE_List-Symbol
Caption: 1861 genes were differentially expressed in MND relative to HIV+ cognitively normal subjects (Fig. 2a,**Table S1**)  Additional file 1: Table S1. Related to Figure 2. Full differential gene expression (DEG) between Minor Neurocognitive Disorder and HIV+ cognitively normal subjects (CNHIV+). Table S2. Related to Figure 2. Enriched cellular components between Minor Neurocognitive Disorder and HIV+ cognitively normal subjects (CNHIV+). Table S3. Related to Figure 2. Enriched biological processes between Minor Neurocognitive Disorder and HIV+ cognitively normal subjects (CNHIV+). Table S4. Disease-gene associations for differentially regulated genes in Minor Neurocognitive Disorders (MND) compared to HIV+ cognitively normal subjects (CNHIV+). Table S5. List of differentially regulated transcription factors and along with targets also differentially expressed in Minor Neurocognitive Disorder compared to HIV+ cognitively normal subjects (CNHIV+). Table S6. Related to Figure 2. All enriched pathways for C/EBPβ targets in Minor Neurocognitive Disorder compared to HIV+ cognitively normal subjects (CNHIV+). Table S7. Related to Figure 3. List of astrocyte specific marker genes that are also C/EBPβ targets in Minor Neurocognitive Disorder compared to HIV+ cognitively normal subjects (CNHIV+). Table S8. Related to Figure 3. All enriched pathways for C/EBPβ regulated astrocyte marker genes targets in Minor Neurocognitive Disorder compared to HIV+ cognitively normal subjects (CNHIV+)

Genes (1705): COPB2, PPM1L, PARP6, PPFIA3, PSMD3, SRRM4, KBTBD2, CXXC4, ZFAND3, IP6K2, PLXNA1, CCNE2, EIF4A1, PEG10, AP2M1, BRINP1, ANK3, SLC25A36, SRRD, UBL3, TRAPPC10, ABCA3, ENO2, RTN3, CEBPB, SEC22C, AP3D1, DDX3X, VPS26B, VPS13D, ZNF8, MAPK8IP1, ANAPC5, FAM204A, DNAJC6, SLC30A9, GOLM2, COQ4, SEMA4B, ZBTB41, ATMIN, TMEM183A, AGFG1, ERBB4, ZMAT3, SDC4, RABIF, TMEM106A, TXNDC15, GNPTG, PRMT2, NGRN, YWHAH, PGBD5, PSMB7, TAPT1, XPO6, RAPGEF2, UQCRC2, DNAJC5, RCC1, TUG1, IFI6, AKT1, SP3, LTB4R, GPR27, CNDP2, TPGS2, SLC25A4, TAF8, MAZ, UBE2R2, ARF4, SELENOW, UBA52, PCNP, MAP2K4, TMSB10, ZBTB37, RAD21, SLC17A7, ZNF451, CYB5R1, FBXW4, CELF2, OGFRL1, ZBTB18, PPP4C, PEG3, ILRUN, PPARA, PEBP1, RHOA, CTSD, HSPA12A, SARAF, KALRN, AMD1, MRFAP1, KLHDC3, PSMB4, EIF5, CLIP1, BCR, DUSP3, MBIP, SNRNP200, B4GALT2, HNRNPA0, PDE4DIP, RUNDC3A, EIF1, PDXP, ENC1, KIAA1549, ATP6V1A, SMAD4, ABHD2, HYCC2, HSP90AB1, CPE, GNAI2, ARL6IP1, PREPL, NPEPPS, DACH2, ALDH2, MLLT1, INPP1, PGAP4, RPL8, SLC25A18, ILF3, WDR7, USP11, PPM1G, HAPSTR1, SLC35B4, PACSIN1, DDX47, RTN4, DSTYK, RAB7A, DPYSL4, VPS18, SETX, ABHD10, EMC10, SLC8A1, MON1A, SUMO2, LRRC7, ASB1, STXBP5, HIF3A, SNX3, HERC1, MYL6B, AKR1B1, AZI2, COX6A1, NTRK2, DDA1, WSB2, FAM241A, IP6K1, SPARCL1, ITM2C, KEAP1, DNAJA1, ATP6V0E2, C11orf68, SERINC1, BCAN, CANX, ARRB1, FAM91A1, TADA2B, TRIM69, RBM23, NIPA1, KMT2D, HDAC5, MRPL42, EFNB2, MMD, TERF2IP, SFT2D2, ARHGEF4, ITGB3BP, SPRED1, ARHGEF12, PFKM, NECTIN1, UBTF, TMEM130, STAU1, RAB2A, RNF41, NELFCD, DKK3, XPOT, USP22, SLC23A2, FAM234B, EPCAM, VPS4A, PPP1R16B, PPP3CB, AP3S1, ADAR, MTPN, CDK5, DOK6, FBXO45, TENM3, GNPTAB, PAPSS1, ATP5F1C, RBM34, TCF20, EGLN2, PSD, PPP2CB, CCSAP, SPECC1L, DLG2, SNTA1, NXF1, BNIP3L, SYNJ1, TMEM170B, NUDT4, GTF3C4, NUDT11, PIP5K1C, GNA11, PLXNB2, FBXL16, TMED4, B3GAT1, MPV17L, STUB1, CPEB2, CCAR2, DLD, TMEM205, TRAPPC8, EPS15L1, TMSB4X, VAMP2, COPS6, UBE4A, SLITRK4, ARHGAP35, SULT1B1, PRDX3, SELENOT, ADAP1, TUBA4A, RCC2, SUGP2, SAT2, NRXN2, G3BP2, ASH1L, BTBD1, DGCR6L, ARL8A, TNKS, RPN2, RPS19, MED13L, OTUB1, HABP4, APBA1, PNISR, REEP2, KIFAP3, AGO1, MTRFR, PHLPP2, SNN, STK32C, AKAP9, CHMP1B, NLGN4X, MAN2A2, EML2, ZMYM3, ADORA1, HAVCR2, TLK1, CNNM2, VPS53, NDFIP2, SAMD12, C6orf118, CLDN15, RABGAP1L, BRD3, PGM1, GUK1, TM9SF2, POLR2B, CERS6, TUBA1B, WFS1, DCXR, CLTA, PFDN5, GSK3A, VAC14, GPKOW, LMO4, TMEM192, VDAC1, BRWD1, ADRA1A, KIF3B, HINFP, NRBP1, LARP4, PCDH10, DIPK1B, SIGLEC11, RAB3GAP1, WIZ, TMEM151B, AP1AR, BCL11B, PPM1A, KCNMB4, MAPK3, LANCL1, PLTP, ITPRIPL2, MAVS, SLC7A14, RNF130, PRKAR1B, TMCC2, XPO7, LMO3, IRAK1, BMPR2, MARS2, RPL28, HNRNPK, DGCR2, RIOX1, PPIA, BSG, SOD1, MEMO1, NRCAM, NDRG4, OSBPL2, APBB1, ATP5MC3, CEP170B, TBKBP1, PODXL2, GRINA, TRIM11, ITPK1, STK32A, DDX42, TFE3, ENPEP, TMEM181, ASPHD2, KDM1B, EPB41L4B, SNX18, PDXK, SPIN1, STOML1, LAGE3, NLE1, IGSF21, EXOC7, AQP4, SKP1, PURB, DLG4, CDK20, TLN1, ARHGEF11, CAMSAP2, CCNY, TMEM167A, FAM20B, ANKLE2, RBM6, ZDHHC24, VPS13C, SLIT1, MAFG, VPS50, TMEM8B, SEZ6L, DIABLO, NRP1, GSTM3, SCRN1, ZNF512B, CS, AP1B1, PURG, ATP5F1A, GNPNAT1, MAP1S, TKT, DUSP8, DYRK1A, FYCO1, MGAT3, NMBR, POGZ, ATP6AP1, SNPH, AMFR, GNAS, NDFIP1, MAP3K2, ANKRD40, CAPRIN1, NOP9, FMNL2, NUP98, TMEM43, HDLBP, MAPK1, SIGLEC8, UCHL1, BCL2L1, HDHD5, EIF4A2, UBE2D3, LRP1, NDUFS8, BIRC6, PTPRZ1, OPA3, FAM168B, TEX2, MAPK9, LARP1, MLLT11, UBE2N, INPP4A, CPEB3, DAGLA, PIK3R1, UBE2Z, MAGED1, HIPK2, IQSEC1, ATP13A2, PPP2R2C, CCDC80, RALBP1, KBTBD6, BOP1, TMEM47, PFN2, TSPYL4, UBE2L3, MOB3A, EXOSC6, FAM168A, GPX4, MORN4, AREL1, INTS5, PRKACB, EPHA4, MAPRE3, TPM3, ADCY1, CLCN3, PSMA7, PSMB2, TRIM41, TBC1D14, HSPA8, NOPCHAP1, STX7, GPR176, NUDC, ARHGEF7, NCAM2, PLPPR5, TCAF1, FAM149A, B2M, MEIS3, DFFA, MECP2, TM2D3, CREBL2, COXFA4, PNMA2, NCOA1, HIVEP1, TGFBR1, GRAMD1B, EZR, SCYL1, CLIP2, GPRIN3, BUB3, WDTC1, DR1, SLC25A39, TMED8, DDX1, CTIF, RNF24, UBB, TMEM259, HEATR5B, IMMT, TTC19, GIT1, TMEM119, PEX5, SLC3A2, SORT1, TAF6, PLEKHM3, GAS7, MFF, KIF5A, SLC9A6, RPS19BP1, SYNGR1, TIMP2, RAB1A, ARHGEF25, SBNO1, ZNF518B, SCFD1, PRPF6, NRDC, DEF8, CSNK1D, EOLA1, ZCCHC14, SUDS3, CCDC97, ACSBG1, RIMS3, CRMP1, RNF187, ST8SIA1, ARHGEF6, FRMPD4, PI4KA, CAPNS1, PALM, CLTB, ABHD14B, FAM171B, FAM199X, IBA57, LYSMD2, SZRD1, RIMS1, KLHL42, BSCL2, RETREG2, COL14A1, DIP2B, NMNAT3, NDUFA9, DTX3L, SPIN3, PSMC4, PTCHD1, TMBIM6, TTBK1, SNU13, POLR2A, LONRF2, SIK2, FASTK, ASTN1, VAPA, EIF4G3, BSDC1, PPIF, SLC1A2, CAB39, PCGF5, NDUFB7, SYNDIG1, UBQLN2, UBE2Q1, DDX24, POMGNT2, PINK1, TRA2A, FXR2, ADAM10, PEX16, IDH3B, SH3GLB1, ARHGAP1, UBQLN1, NPDC1, RNF10, TMEM271, YARS1, ZNF74, PSD3, WDR13, NBEA, PTEN, MTCH1, ATP9A, LSM14B, DDX5, PPFIA1, NCOR2, EIF3A, MRPL35, LANCL2, GPRASP3, ZFTRAF1, RNF38, EEF1G, CHMP4B, ZNF652, BASP1, EEF1A2, LSAMP, RFK, CALM3, PRELID1, SUB1, NUP85, RNF220, PLD3, PAPOLA, NUFIP2, RGS7BP, RLF, TMEM45A, ZNF639, STRAP, SLC25A46, SYVN1, LOC728392, VTI1B, MRAS, UPF1, FGD2, PI4KB, ZNF106, TTLL12, KAT8, PRKCSH, PLXNA3, NAT14, BLCAP, TFRC, CDK5R1, VCP, CHN1, FBXL18, MAGEE1, SLC1A3, YPEL5, PRMT1, TMEM185B, TRRAP, RAE1, PITHD1, PPP6R1, PRDX4, FAM135A, DST, BCL6, RPS27L, NKTR, MAPK10, TOP2B, DYNC1I1, CIPC, C1orf216, FMN2, MAP2, GNB2, RBM26, COX4I1, SARS1, CCDC6, HMGXB3, CSNK1A1, B3GAT3, NUP133, HNRNPU, CUL4B, MEPCE, DYNC1H1, FLII, SACS, AGAP1, GRB2, ASXL2, SYNJ2, ECPAS, GHITM, PLPPR4, CYFIP2, TMCC1, NCDN, BST2, MCFD2, PNMA1, JADE2, ATXN7L3, POLDIP2, DYNC1LI2, RTP5, KIF5C, ATP1A2, GAPDH, SPTBN1, ATF4, PAK3, DNM1L, CBFA2T2, TGOLN2, RPL24, RAPGEF4, MDH2, VCPIP1, COPE, NDRG1, UBR3, PI4K2A, FAM53B, REPS2, P4HTM, STARD7, MPPED1, NPLOC4, ALKBH5, MMP24, RBM4, PPP1R3F, GCAT, TGFBRAP1, PTPRA, PRKACA, SLC3A1, CYRIA, KIAA2013, HEPACAM, HERC4, HDGF, ZPR1, MAN1A1, RNF150, PDE6D, ADCY2, VPS29, MYO10, RPTOR, RAD23A, RPL7L1, LGALS8, ARHGAP21, HIPK1, MOB2, DHX9, ARHGAP44, NFIX, SYT11, GPM6B, UBE2A, CCDC61, HECTD1, ERAL1, UBAP2L, ZNF398, CCT3, XPR1, ATP6V1C1, KCNH7, TMX2, KLHDC10, C2orf69, PHC2, UBE2B, RGMA, DDX49, GPR155, JPH3, CX3CL1, KIAA1549L, SPTBN2, PPIB, GHDC, ORC4, HNRNPC, HSPA9, ZNF154, KIDINS220, CRK, CA8, BSN, ERGIC3, BCL7B, CUTA, TAOK2, UBA1, ZYG11B, SORL1, ATRN, HPCAL4, SET, RUFY3, MAPK8IP2, YPEL3, ADD1, PAFAH1B1, NCOA4, CSPG5, GNAQ, CD63, ARID1B, ARPC1A, ABAT, TTC7B, MKLN1, BBLN, MRPL38, ZHX1, PDZD4, LONP2, PPP2R5C, ABHD12, ZSWIM8, SPAST, MT2A, MAP6, PNCK, SRP14, GPRIN1, EIF3M, QSOX2, SLC27A4, MYO5A, GRK3, PCED1A, PEA15, CLU, GLUL, RABGGTA, APLP2, ALDOA, PSMB6, GABARAPL1, LTA4H, OTUD7A, ADD2, TSPYL1, NPTXR, FBLL1, AKAP11, ARL3, USP19, CTNND2, ACBD5, KLC1, DENND1A, IGDCC3, PNPLA6, MAPRE1, BEX4, DERL1, EEF2, ANKRD11, SLC5A3, DAZAP2, CMTM4, KNDC1, EAF1, PSD2, CCDC192, HECTD4, SLC11A2, NLGN3, WDR36, LRRC8B, HUWE1, TPRG1L, TSR2, ASTN2, VEGFD, AIDA, TMEM132B, CLSTN1, CNOT7, FAIM2, EPB41L1, SLC38A1, PCDH17, COPS4, NAP1L3, APPL1, GPS2, KIAA0319, PRNP, ATP5MJ, UHMK1, FAU, EGLN1, ZFR, GDA, TSPAN3, SYT17, FBXW7, ITPKB, BTF3, COX7B, JCAD, PLPPR2, SYNPO, CSTF3, YWHAG, AGAP3, DIRAS2, GPATCH2L, RAPGEF1, PPAN-P2RY11, OGT, GPR12, FNIP1, ZNF493, MACF1, WDFY3, TMED5, GOLM1, EHMT2, ZKSCAN1, PGAP1, PRUNE1, GTF3A, BICD2, FAM219A, GBF1, ELOF1, FUT4, SNRPN, KCNJ6, HPCAL1, CD2BP2, ZNF638, NBAS, TUFM, MAP4, DMRTC1B, ZNF358, HSDL1, PLEKHM2, RAB14, NDUFS2, FASTKD4, FXYD6, NYAP1, CADM1, CADM2, FBXO6, PPP2R2B, SMAD2, ATP6V0D1, ARL6IP4, GPRASP1, EWSR1, PTP4A2, CEMIP, LNPEP, BOD1, FTH1, RABL6, PPP1CA, DHX30, POLR2C, PTPRJ, MYL12B, DPYSL2, PPP2R1A, MTMR9, RBL2, FBXO44, MGST3, PGD, OAZ1, SSR3, AGRN, CGGBP1, SLC39A9, ZBTB8B, TLE5, USP31, MYH9, MPRIP, C6orf89, SMG5, ETNK1, PKM, SPPL3, PGM2L1, WASL, CHST11, ATG4B, PVR, JAKMIP1, SYT13, ZFP91, KPNA6, TBCC, LRRC56, RO60, PPM1K, CRY2, MVB12A, FSCN1, NANS, POLD1, TNPO2, MED23, FBXO22, RAF1, SMARCD3, ENDOG, MAST2, GDI1, GNRH2, KLHL22, TXN2, DPP8, SMO, DLGAP4, BTN3A3, AMIGO1, GET3, SENP5, ACTR3, SLC35F1, RLIM, CBX5, UNC119B, DOCK4, TRIM36, RASGEF1A, IGIP, SPRYD3, CLASP1, CDIPT, RAB23, STK25, EFR3B, CNIH3, H2AZ2, GLRX5, CDH10, EIF4EBP1, SCO1, TMEM126B, POLE4, TMED10, SV2B, SMG1, RAB6A, GRID1, CFL1, FAM162A, AAMP, BPTF, OCIAD1, CALM1, ZNF264, DMWD, BABAM1, NAA38, SEC24C, SGMS2, RPL4, GABRG2, IRS2, SGCB, KIF1B, CAPN9, PIN1, ITGB8, CKB, EIF4G1, HLF, TYK2, LRP4, ARRB2, RAB11FIP5, MTCL2, SHISA5, CNOT6, PSMD8, HCFC1, YWHAB, ASPH, FARP1, RAPGEF5, AGAP2, CDC42BPB, FUT9, SHOC2, DYM, LDHAL6A, MIA3, MBNL1, SOAT1, OPRK1, IDS, SDHC, LTAP1, MRPS22, NCKAP1, RPL15, RAB5C, ANGEL2, RNF145, SDF4, ARID1A, PPP6R2, WRNIP1, ACTR1A, CADPS, WBP1L, WDR82, NCOR1, LHX2, ANK2, MAPRE2, EIF4G2, PCDH20, CXorf38, ZFYVE9, GRM1, MPP2, SMS, COPG1, ZDHHC14, TRIM8, AP2A1, SNX27, FBL, RC3H2, CLCN6, TNS3, TM2D1, AXL, UNC13C, ITM2B, MAP2K1, SEPTIN3, SELENOF, IKBKE, PRKX, ZSWIM6, ATP10D, DNAJC15, SRPK2, ASAH2, NEFL, EIF2AK2, OGDH, OMG, RILPL2, CNRIP1, TXNDC11, PIAS3, PLEC, ZMYND19, NSD2, GFM1, PIK3R2, CRAT, ACOT7, USP12, MINK1, PCNX2, BCL2L13, CBX6, SLC20A1, OGFR, NINJ1, NALCN, SLC6A15, TPT1, PDE12, LRRC4C, CLTC, ZXDC, CASD1, GNAZ, RPP14, IRF1, RAN, DTWD1, UQCC3, GSK3B, PITPNM3, PCNX1, PJA1, KIF21B, SLC2A13, TSPAN13, KPNA4, GUCY1A2, MYCBP2, RPL14, TXNRD1, CDKN2D, NDUFAF4, TRIP12, PRKCA, HECA, APMAP, WWOX, C3orf18, CHST12, SNX17, SUMO3, NUS1, TSPAN7, RTL6, SH3RF3, ZNF383, SUPT6H, HMX1, MPHOSPH9, GRK6, VEZF1, PUF60, RAB22A, COMT, MAP3K10, GOT2, KLHL29, PRDX2, UQCRQ, TSPAN14, RPS16, HAPSTR2, CRKL, LASP1, ARMC6, POU3F3, TAX1BP1, CERS1, TANC2, AUP1, UPRT, USE1, TUBGCP2, ADGRB3, COMMD5, ARMCX1, ZNF609, CALM2, SHC3, HEATR6, DGKZ, SLC37A3, ATP2A2, MEGF9, SHISA4, CLPTM1L, PTPN11, APC, ENO1, NAP1L1, TBC1D20, TNKS2, APOE, TMEM245, NEURL1, ABCC4, PJA2, TPPP, DNM2, MTHFD1L, CMPK1, EVI5L, UBE2L6, DLGAP3, RNF146, CDIN1, ZNF746, STRN4, PHF2, AKAP6, EXTL3, AP5M1, PKD1, PPP2R5E, ARNT2, NDUFA13, RPS11, PSMA3, DYNLL1, GNB1, LRRC58, GOLGB1, SCAP, AGFG2, ATP5F1B, MAP1A, U2AF2, GLG1, TMEM248, KLHL11, ATG9A, KBTBD11, EDC4, ARFIP1, CIB1, SNRPD2, ADRM1, HNRNPLL, STK24, DAB2IP, MTMR3, ATXN1, LRPPRC, MPDU1, AK1, TATDN2, KLHL21, KIAA1671, KIF1A, KIF21A, CYC1, POLRMT, SMCR8, KCNAB2, EIF3K, ARHGAP32, RNF7, RACK1, BLTP1, IRF5, CHD5, ZNF853, BRI3BP, EXOC3, NFE2L1, SOBP, GFOD1, KIAA1191, PRP4K, HINT3, TNFRSF21, CDK9, ARSB, FKBP8, EIF4EBP2, TBC1D24, USP46, MMP16, DCAF12L2, MARF1, PSMB10, PAK5, LMTK2, ALCAM, SRXN1, DIDO1, SPTAN1, DOCK3, TRAP1, B4GALT5, ADGRL3, LYRM2, ARFIP2, SRGAP2, EIF4E3, DACT3, SAMD8, FAM120A, SH3BGRL2, STRADB, MLST8, ACTB, PGRMC1, FMNL1, PDCD6, CLIP4, CIC, CAMK2A, EIF2AK4, OPCML, ZNF320, CARMIL2, REEP5, WASF3, TSPYL5, PHF24, TUB, KAT7, LSM4, HSBP1, MIIP, FEM1B, UBR2, WDR5, WIPI2, NAPB, YIPF4, PPP6R3, ITFG1, YLPM1, RPS2, FAM169A, EIF4H, ABL2, NRP2, KLHDC2, AP3B2, CNOT1, RNF103, H6PD, GSPT1, PCYOX1, PDZD8, PSMC5, GP1BB, CSDE1, UNC80, APP, DLAT, ZNF25, C1orf198, ARHGAP5, USP27X, PEAK1, NAXD, VXN, NAV3, NISCH, TTC3, CCT2, TNRC6B, SBF1, COA7, RAB39B, RUSC2, COX6C, C2orf80, GRIA2, ABCB6, MYG1, ATCAY, MAPKAP1, SRPX2, DHX15, FNIP2, GPS1, ANO3, PLEKHO1, CERS4, BPNT2, MARCHF6, SCN2A, AFTPH, MRPS30, CDIP1, ZNF839, RBFOX1, PCDH9, NSMF, RNF11, ACADVL, FYTTD1, GUCY2D, PSMB5, CDS2, COX7A2L, CMAS, SCN3A, DDN, MCF2L, PCBP1, DCAF1, TESK1, PKIA, CREG2, NUMA1, ZNRF3, PGAM1, GRM5, PFKP, ACTR2, BRSK1, TNK2, RPL3, SPTLC1, PANK2, CCDC85C, SF3B3, HACD3, CACNA1E, WNK1, CDK13, BIN1, KCNN2, TMEM11, BCL2L2, NDN, NR2C2, ZC3HAV1, SCD5, CNNM3, PURA, SMIM10L2A, CACNB2, LRIG1, FAM120AOS, ACVR2B, UFD1, FNDC3A, GRIA1, RER1, RAB5B, IGF1R, PSMD4, RBFOX2, BAG4, BLTP2, SSU72, TRIM28, POGK, KCNQ3, CAMK2G, CHP1, KICS2, TCEAL1, NF1, TMX1, MRPS35, ARF1, CIAO1, RAB6B, CHL1, GPRASP2, CREG1, FTL, PPTC7, MTR, THAP11, CNIH2, PGK1, ZER1, SYN2, NSUN5, KATNB1, TRIM2, SMIM14, MAST1, MED25, CNPY3, GAA, ZNF275, B4GAT1, TXLNA, SYNE1, PTDSS1, PCBP2, CSNK1E, RAP2A, OSBP, NUDT3, CTNNBL1, ST6GAL1, NFIB, CPSF4, TBC1D5, SDHA, BLOC1S6, ZFAND5, BEX3, NME1, ELMO2, LRRC59, UQCRC1, SIN3B, ZBTB38, GDAP1L1, DPYD, KIAA0930, CHD4, LRP1B, SP1, C1orf21, PSAP, ERCC1, TNR, TCF4, CHTF8, NACC1, TNFRSF10B, DVL1, ARFGEF3, MAP1B, ZMIZ1, NME2, UNC119, EHD3, TIMM13, TMOD2, MLF2, IGF2R, HEXIM1, FBXO41, ATP8B1, COL8A1, TNPO1, TMEM184B, HNRNPA3, GFOD2, CYP46A1, PHACTR1, NAPG, GAPVD1, ACSL6, FEM1A, RICTOR, RPRD1A, RAB31, BRAP, STK10, CEP295, ISCA1, USP15, UBE3A, CTSB, ALAS1, STK39, KHDRBS3, MRPS34, SEMA6B, GPD2, EXOC6B, SMIM13, MTSS2, PYGB, CSTF2T, ABI2, CADM3, ABHD14A, MAP3K7, ASIC1, GNB5, GPM6A, NDUFC2, ADGRG1, GABRA2, SF3B2, ATP6V1H, SLC41A3, PITPNB, PPP1R15B, TMT1A, CNBP, MEF2D, ATG2B, RPS6KA2, USP9X, AMBRA1, ATP6V0A1, GADD45GIP1, ZNF148, COXFA4L2, SAR1B, CYB5R4, SIRPA, LGALS3BP, VSTM2B, CEP104, MTURN, NCAM1, FAM131A, THRA, EPDR1, SMARCC2, ADCY5, INSYN1, CNTN1, RBM38
Column: 12974_2020_1781_MOESM1_ESM.xlsx-Table_S1_DGE_List-Ensembl_ID

Paper: PMC7149918 (part 1 of 2)
